Gene lists read by software from the paper's tables and supplementary files (Rummagene). Names were converted to human gene symbols, whatever the organism studied; row order is not kept.

Genes (921): CCR5, ESR1, PTPN6, CSNK2A1, CPT1A, KCNMA1, TTR, GYS1, TAAR1, CA7, CMA1, HDAC7, IMPDH1, ADORA2B, SLC5A4, CISD1, CALCRL, TTK, CDC25A, ESR2, DNPEP, SELE, PSEN2, GSK3B, CTSD, CA9, EDNRB, GLA, FPR1, MPG, RARA, OPRD1, AKR1A1, CDK4, SLC6A2, TERT, ADORA1, CCR1, QPCT, PTGES2, FHIT, FFAR1, PTGIR, EPHX1, TYRO3, WNT3A, MAPK8, NAE1, CA2, P2RY11, ADRB3, HCRTR2, CTSV, EGFR, JAK2, EBP, EGLN1, PDE1B, DHFR, PDE4B, PTK2, FNTA, GABRA1, SLC9A2, EZH1, CDK6, DAGLA, CTSC, ADRA2B, PSEN1, MGAM, GRB2, PSMB5, CTRB1, AKR1B1, ESRRA, GABRA2, CYP3A4, CHRNA7, CD38, AHCY, TP53, GRM5, CHEK1, FNTB, CCNA1, GCG, CCNB3, CLK3, PHF8, REN, NR1H3, AVPR2, PLEC, CHRM2, GRIN1, RPS6KB1, PIM1, KARS1, LYN, LDHA, GPBAR1, PYGL, PDE10A, HCRTR1, BCL2, NR1H4, OPRL1, C5AR1, BMPR1A, CCNE2, SLC28A2, OPRK1, HDAC1, CCNB2, RET, SLC22A6, STAT6, BDKRB2, CSNK1D, PPARG, PRKCD, OXTR, FUT4, HSP90AA1, P2RX7, IARS1, FBP1, KEAP1, DBF4, POLA1, ADRA2A, CTSA, NAMPT, PTGDR2, PRF1, CDC25B, THRB, AKT1, HTR2C, ITGB6, SRD5A1, PRKCE, KDM6B, EPHB2, EPHA6, CCR4, PPARD, EP300, PARP1, APH1B, CDK3, GCGR, PGK1, SLC9A1, ABHD6, CHRM4, AGTR1, WEE1, KLK1, DNMT1, TRPV4, ABL1, SSTR1, MMP3, KCNA3, CA4, HSP90AB1, NR5A1, HTR6, PDGFRA, PTPRF, EPHB4, CSNK2A2, GLUL, TRPV1, KDM2A, HPSE, PER2, UBLCP1, DRD4, CELA1, MAPK11, MKNK2, HAO1, NEK6, AKT3, GUSB, MCL1, ADAM10, EZH2, PLG, TTL, KDM4E, ALOX5AP, FGF2, RPS6KA1, MAP2K1, HMGCR, NCSTN, STK16, CCR8, GPR119, MAP3K20, PDCD4, TYR, SLC5A1, RXRG, ALPG, PSENEN, VEGFA, PDGFRB, RARS1, NAT1, MECP2, MAPK15, ALOX5, MMP14, ABCC9, S1PR2, NR4A2, APEX1, CALM1, PTPN22, TRPC6, PTGER4, CA12, PDE7A, KCNK3, TRPC3, KISS1R, CD81, MGAT2, CCNA2, NFE2L2, DYRK1B, PARP10, CSNK1A1, ACHE, KDR, HRH3, HK2, PTGS2, CCKBR, CES2, MELK, CYP19A1, EPHB3, MAPK1, INSR, TYK2, GLB1, CSK, HTR2A, APH1A, FLT3, LIPC, ACE, PIK3CA, PKN2, CYP2D6, SENP1, CYP11B2, KCNN4, DYRK2, CA3, PRKD2, CDC45, CA13, TSPO, ITGB7, ADCY1, CSNK1G1, PON1, TLR9, YWHAG, NEU2, BRD2, ESRRG, ADRA1B, TRIM24, GABRB2, CYP11B1, SLC6A9, LCK, ACVR1B, PLAU, SAE1, MAP3K5, HTR1B, GRIK1, ICMT, CYP1A1, SCN9A, TNF, CRHR1, GRM1, PTPN2, LDHB, MTNR1A, GABRA3, CXCR2, PDK1, GABBR1, HTR5A, SORD, HRAS, MDM2, LIPE, SCN2A, KMT2A, PDE4D, MAPK9, SETD7, PLA2G1B, G6PD, VDR, RASGRP3, KIT, CACNA1B, UGT2B7, DNM1, CHRNA4, SLC2A2, PRKDC, PNP, HSPA5, AKT2, HDAC3, IGFBP3, AHR, CASR, PIK3R1, ERBB2, FUT7, BMX, S1PR3, NRAS, MMP12, CAPN2, SSTR2, HDAC6, CTSS, PDE2A, LTA4H, ATP12A, POLB, NQO2, PLK4, ALOX12, SLC5A2, FLT1, SRM, GRM4, EPHX2, PFKFB3, MAN2B1, PLAUR, CDK17, PLAT, LSS, SMO, STS, PTP4A3, NLRP3, SYK, CPT1B, AMD1, NAALAD2, ITGB3, ABCC1, IDH1, EIF2AK1, ALDH2, TNKS, P2RY1, JAK1, MET, MAOB, ADAM17, TAS2R31, MTNR1B, DNMT3B, PLA2G7, JAK3, MDM4, MMP1, F9, CYP51A1, ADRA1A, HK1, PTPRS, CFTR, MTOR, KDM4C, AGPAT2, NPY5R, PDE4A, TNNI3, FABP5, PRKCG, PTPRCAP, PLA2G2C, NUAK1, TRPM8, PDE6D, MPO, AKR1C4, SELP, PYGM, ERN1, FGF1, MPI, CBR1, GPR18, CA14, LRRK2, THRA, SERPINA6, CDK8, F10, BMP4, EPHA8, HDAC2, PRKG1, MAPT, GPR88, ST3GAL3, CPA1, PREP, PPARA, TNKS2, AMY2A, RXRB, CHUK, FABP2, CHEK2, CYP24A1, CHRM3, SUZ12, FAAH, DRD3, AURKB, PFKFB4, HSPA8, ACACB, DAGLB, TBXA2R, PDE8B, KCNH2, MAPK10, PRKAG1, ITGAV, CARM1, SLC18A3, UGCG, KDM5C, CAMK2B, GSK3A, DGAT2, SQLE, EPAS1, MAP3K8, SI, ARG1, FASN, SLC10A2, CHRNB2, STAT1, CCNE1, IKBKB, SLC6A4, VCAM1, ADK, EHMT2, AURKA, HTR7, FABP3, NOX4, ITK, EED, PDE4C, RORC, CAMK2D, HDAC8, CREBBP, PIK3CD, ITGB1, PRKACA, GC, NEK2, CHRM5, NTRK1, HTR1A, TACR3, BDKRB1, CAPN1, BRS3, GIPR, MAP2K2, TREH, SSTR3, CCR3, ODC1, FUCA2, ACLY, MMP9, IL6, CA5A, CBFB, NEU3, MIF, XDH, MGLL, UBA2, PLA2G10, CYP26A1, ADORA2A, PGR, CDA, GABRA6, APP, CLK1, NR3C2, BACE2, CNR2, HTR3A, CNR1, FLT4, PTPN1, HPRT1, AKR1C1, PTGFR, NPC1L1, SSTR4, HSD11B1, GAPDH, PTAFR, NOS2, PRMT3, GRK1, IDO1, AMY1A, ST6GAL1, CDK2, RORA, AXL, PDPK1, ELANE, PDE3B, BMP1, MANBA, ACP1, FGR, SLC10A1, GLO1, SLC2A3, RARB, SSTR5, NTRK2, FOLH1, GART, GPR35, NEU4, CA6, HSP90B1, PARG, IKBKG, DDR1, DGAT1, PABPC1, CTSL, HTR2B, OGA, ADRA2C, PTGER2, KLK2, PTPN11, AGL, EIF4A1, SIGMAR1, TNK2, CPT2, P2RX3, LTB4R, EPHA4, MCHR1, AMPD3, CCND3, DPP4, MERTK, CXCL8, PRSS1, CDC7, AR, CETP, QRFPR, GRK2, NR3C1, PTK2B, CYP1B1, EDNRA, ALPL, GPR17, MAOA, SMYD2, ITGB2, EHMT1, CLK4, BRPF1, BCL2A1, ZAP70, FEN1, SIRT1, NR1I3, KCNA5, HNF4A, LGMN, RARG, GRIA2, TACR2, PTGES, COQ8B, DHODH, ITGA2B, GRM2, P2RY12, HDAC4, PLA2G5, CCND1, BRAF, ADAMTS4, CDC42, ADCY5, RPS6KA2, DUT, SNCA, SMS, TPMT, CYSLTR1, HIF1A, BLK, PIM2, PRMT7, YES1, RBP4, TNFRSF1A, CASP3, HTR1D, IGF1R, SERPINE1, GRIN2A, KNG1, SELL, DAPK1, CYP2C19, MAPK14, SLC29A1, HRH4, OGFRL1, TK1, PNMT, PPP5C, SETD2, BCL2L1, PDE3A, SCN5A, CDK7, MALT1, BCHE, CX3CR1, MMP8, ALOX15, F2, ERCC5, CYP1A2, FAP, LDLR, HSPA1A, PIK3CG, GABRA5, ALK, CACNA2D1, CPB1, SLC1A2, PTK6, TOP2A, ABCB1, NOS3, SREBF2, PRKD1, DRD5, ICAM1, RXRA, AOC3, GSTK1, FABP4, CCNC, PIM3, ATM, PPIA, CIT, MAST3, SUV39H1, OXER1, SCARB1, NOS1, F3, ANPEP, CASP8, CDK18, GANAB, SETDB1, NMUR2, MMP13, TYMP, CD274, TH, TGM2, PLA2G2A, CHRM1, GBA2, FABP1, BACE1, ADAMTS5, PARP3, DOT1L, KDM5A, SIRT2, PRMT1, CDK16, CASP1, CA5B, SRD5A2, PDE5A, PTGER3, GLRA1, FFAR4, NAAA, CXCR3, AKR1C2, BRD4, KDM4A, TGFBR1, ROCK2, PRKCA, GRIN2B, TEK, TRPA1, DYRK1A, LGALS9, LYPLA2, SLC6A3, TBXAS1, PLK1, CES1, VCP, DRD2, CSF1R, PTGDR, ADA, ASAH1, RPS6KA5, SGK1, NMBR, PSMB8, SLC33A1, RORB, CTSG, PAK4, CFD, MAPKAPK2, PTGER1, GCKR, TUBB1, PLAA, CYP17A1, HCAR2, HSD17B1, GCK, GANC, CDK1, ELOVL6, IMPDH2, CTSB, CYP2C9, GPER1, CTSK, LYPLA1, CCND2, NR1I2, DPP7, IL2, HRH1, ITGAL, ITGA4, AKR1B10, PGGT1B, DHCR7, MC4R, CCKAR, COMT, ENPP2, GBA1, ADRA1D, CA1, PKN1, PIK3CB, BRD3, STAT3, SLC28A3, EZR, LGALS3, FYN, GRM3, AMPD2, LIPG, HSD17B2, SHBG, TACR1, PTGS1, MAP3K14, S1PR1, CDK19, PGF, RPS6KB2, CCNB1, SRC, INMT, MME, PKM, SCN10A, HRH2, GRK6, ROCK1, SLC22A12, MAPK7, GAA, CXCR1, HSD11B2, PRKCZ, ADORA3, GSR, CDK9, MMP7, PRKCB, BTK, F2R, DUSP3, CASP7, CTNNB1, PRKCQ, FRK, GPR139, MGMT, CLK2, FUCA1, FDFT1, PRKAB1, TNNC1, GABRG2, ASF1A, SOAT1, AKR1C3, CDK5, ERBB4, MYLK, TXK, PRKAA2, SLC16A1, EPHA7, LIMK2, KCNK9, MB, AVPR1A, MAPK3, TYMS, PTGIS, FGFR1, DRD1, OPRM1, RPS6KA3, ADRB2, ESRRB, DAO, ADRB1, PLA2G4A, TNNT2, MMP2, ACKR3, ABCG2, KIF11, MAP3K19, MTAP, HSD17B3, PTPRC, SHH, UPP1, GSAP, NR1H2, CDK5R1, PAK1, GABRB3, ALDH1A1, CCNT1, PDE9A, PRKCH, RAF1, TOP1, ADCY10, NADK, CYP26B1, PRCP, IRAK4, FKBP1A, GRIK2, C3AR1, SCD, MMP16, HSD17B14, SLC2A1
Column: 41598_2022_16711_MOESM3_ESM.xlsx-Components_targets-Unnamed_2; 41598_2022_16711_MOESM3_ESM.xlsx-Components_targets-Total_components_targets
Caption: components and repeated targets, we obtained 138 components acting on 942 targets (Supplementary Table **S2**)  Supplementary Table S2

Genes (10): PFKFB3, ITGAV, IL4R, CTSB, TGFBR1, PPARA, IL4, PPARG, CCL2, IL13
Column: 41598_2022_16711_MOESM3_ESM.xlsx-PF_targets-TTD
Caption: components and repeated targets, we obtained 138 components acting on 942 targets (Supplementary Table **S2**)  Supplementary Table S2

Genes (637): RARB, TGFB1, THPO, PRKG1, CCL4, JUN, WDR35, IRF5, GJA5, GSTM1, XDH, KCNQ1, CXCL2, SOD2, CD14, ATP12A, ALOX5, NPHP4, MAPK14, IFT140, TMEM216, B9D2, CD209, LPL, RAF1, SFTPB, HSP90AA1, CSF3, DEFB4A, TUBB3, HSPG2, F5, HSPD1, IL10, SERPINA3, JAK2, PDE5A, NOS1, GSTP1, IQCB1, SIRT1, TNF, TSC1, MPL, PCNA, APOE, IL3, GGT1, KNG1, RBP4, BAX, NOP10, SNAI1, HTR2A, MAPK8, DDR1, ACE2, PDCD1, ADIPOQ, CCR2, FOXF1, PTEN, COL1A1, LMNA, TNFRSF1A, CMA1, CTNNB1, LGALS3, SOD1, IFT43, GATA6, CANX, SLC17A5, ERBB2, ACTA2, TNC, SMAD7, NPPB, HTR2B, STX1A, IL12B, CXCL11, ANGPT2, DES, CD4, SMAD9, CD8A, CERS1, SGK1, SERPINA1, CXCL10, MT-CO1, CHGA, WT1, KITLG, NOX1, MB, TGFA, ADORA2B, PDPN, IL9, PRKCA, RNASE3, CLCA1, DYNC2H1, IFNL3, CXCR4, NR3C1, DLL4, INS, SFTPA2, FBLN5, NDUFAF6, FGA, CSF2RB, NEK8, KRT19, TBX20, CAT, TNFRSF1B, BMPR1A, CD28, GSR, HGF, ANXA2, ADAM33, BPI, MRC1, PDGFRB, CD274, ELN, KCNN4, RPGRIP1L, PDGFRA, INPP5E, MYH6, CCND1, S100A9, HPS1, HP, CCL11, NKX2-5, GAPDH, TMEM231, IFNG, NOS2, CCR3, NAT2, NOS3, TSLP, MYOD1, MPO, GREM1, TGFBR2, THY1, IL4, ARHGAP31, TLR9, PDGFB, SMAD3, EGFR, CLCA4, SMAD1, TET2, TLR2, RYR1, ATP11A, TSC2, ACD, IL6, APEX1, ANGPT1, ITGA3, SCNN1A, AGTR1, KCNK3, CP, G6PC3, CD44, ELMOD2, REN, NKX2-1, GJA1, ALB, RELA, COL3A1, IL15, CCL2, ABCC1, ACTC1, GATA4, MARS1, CD80, SPPL2C, CHRM3, LPAR1, WNT7B, SERPINC1, ACVRL1, POSTN, PI3, RBPJ, NOTCH2, IGF2, ACE, NBAS, KRT8, RFLNB, TGFBR1, THBD, VIP, SHH, CRP, DPP9, HPS3, CD79A, HDAC2, XRCC1, MBL2, BMP1, SFTPA1, SMAD2, FLT1, NHERF2, CXCL1, TMEM67, HMGB1, NOP58, DIPK1A, ACTA1, EDN1, PNPLA3, STAT6, LTF, ARSB, AGER, CXCL9, NPPA, SYP, CAV1, VIM, CTLA4, IL12RB1, CCL5, STAT4, TIMP2, ANXA1, THBS1, SPP1, PTPN22, KRT7, SERPINE2, ATF6, CCL17, ATP8B1, CDKN2A, TOLLIP, NR3C2, FCGR2A, HPS5, ITGAM, JAG1, F2R, MGP, CCR6, EGR1, NOX4, SP110, DICER1, ENPP2, TBX5, MDM2, CCN2, CST3, CASP3, IL13, ZCCHC8, KRAS, GPT, HSPB1, CCR4, TMCO1, KIT, CYBB, MMP2, SGCB, RAC1, CC2D2A, NHP2, SLC11A1, FN1, IGFBP3, SOCS1, ADA, AP3B1, CYCS, BMP6, TP53, BMPR2, LOX, MMP3, PKD1, DKC1, WDR19, PPARG, HAMP, CCR7, CATSPERT, CXCL5, HLA-DQB1, KIF7, IFT80, LACTB, SCNN1B, SST, DNAH5, PF4, BPIFA1, INVS, CLCN3, VDR, DEFB1, LIPA, MMP8, CD40LG, LTBP4, LOXL2, TUBA1A, CCL3, TRPC6, HLA-A, SRC, ATM, BMP7, CYP2E1, DCN, C3, GRP, FLNA, APOH, CAMP, CD34, MMP9, ICAM1, EIF2AK4, F13A1, CASP8, RET, F3, TNNT2, BMPR1B, EPHX1, PMPCA, MUC5B, HLA-DRB1, S100A1, GZMB, BCL2, TLR3, IL1RN, PMS2, NR1H4, SOS1, PRKACA, MUC5AC, FASLG, MYH7, VCAM1, BTNL2, PIK3CG, PROS1, NHLRC2, TERT, TLR4, ABCB11, AHI1, CYP2C9, PKD2, HSPA5, PTPN11, PKHD1, ALK, CXCL12, STN1, MYC, SMAD4, DCDC2, ARG1, F10, NHERF1, EGF, CXCR2, GC, STAT1, MMP1, LAMA3, FGF2, LBP, PDGFA, VWF, FLT4, TGFB3, IFNA2, AKT1, IFT122, EPO, SPARC, CCR5, PGF, TNFSF10, PTGS1, BLOC1S6, SETD2, IL5, IL17A, MKKS, ENTPD1, ALMS1, HBG2, NRAS, SLC34A2, COL18A1, GBA1, NFE2L2, TBX1, NOTCH1, CPS1, GSN, CEP290, CXCR3, DMBT1, IL12A, PDE4A, SCGB1A1, ABCA3, RHOA, UTS2, BMP4, FGF10, CR1, MMP12, AGT, RTEL1, MYRF, SFTPD, F2RL1, FBN1, HSPA8, ADRB2, AFP, BLOC1S5, IFNGR1, MMP14, HRAS, MET, F2, PIK3CA, TNNI3, NF1, TWIST1, KL, CD40, IGF1, TAC1, CCN4, GSTT1, IL17F, PRTN3, FOXP3, CYBA, TINF2, TIMP3, CXCR1, SLC6A4, IL2RA, DOCK6, TGFB2, B9D1, STAT3, PTGS2, HBB, PRSS1, SOD3, IL1B, HSPA4, HIF1A, DCTN4, PTX3, IFT172, NLRP3, WRAP53, FGF7, ANXA5, IL33, HLA-DPB1, CSF1, LCN2, IL1R1, BLOC1S3, NPHP3, S100A4, ESR1, ACTB, IL18, CYP2D6, ABCB1, IL2, CD36, ABCB4, HMOX1, CTSG, PTPRC, SP1, HFE, CDKN3, MMP7, FAM111B, ANO1, EZR, CSF2, CDKN1A, TRPV4, IL1A, GDF1, HDAC9, NFKB1, PTK2, SCNN1G, HSPA1A, EDN3, IL13RA2, PPARA, MUC1, ANKS6, PECAM1, GUSB, P2RY2, PARP1, ADM, TIMP1, GDF15, EPX, SPINK1, IFT54, SERPINH1, TTN, FAS, TF, PLAU, LEP, KDR, AQP5, FAM13A, VEGFA, CALCA, MTHFR, P2RX7, ANKRD1, LTA, ELANE, CCL18, HPS4, CHI3L1, CREB1, CHUK, ARCN1, MIF, TBX4, FHIT, HLA-B, COL1A2, SERPINE1, DNAH8, CCL22, SMPD1, IGFBP5, HYDIN, PARN, CSPP1, MAP2K1, TUBB2B, BRAF, FGFR1, SERPINB1, ENG, TCTN2, IFNA1, CYP1A1, S100A8, GDF2, SLPI, SLC40A1, KRT18, MTOR, CALR, CFTR, EPAS1, AGTR2, CDH1, RSPO2, EDNRB, SELP, MAPK1, EDNRA, STAT5B, PLG, TLR5, DSP, TGIF1, TGM1, GJB2, BMP2, TNFSF11, DAB2, CSF2RA, NPHP1, TCTN1, HPS6, MKI67, NOD2, ZFPM2, DNASE1, PLAT, MAPK3, VCP, PIEZO2, ADCY10, MKS1, CLCN5, TGM2, OFD1, SFTPC, SELE, CXCL8, DTNBP1, TEK, TTC21B
Column: 41598_2022_16711_MOESM3_ESM.xlsx-PF_targets-Selected_targets_according_to_median_value
Caption: components and repeated targets, we obtained 138 components acting on 942 targets (Supplementary Table **S2**)  Supplementary Table S2

Genes (172): MMP3, PPARG, HTR2A, MMP2, NRAS, MPO, BMP4, SLC6A4, HTR2B, NR1H4, F2R, TRPV4, CYP1A1, RET, CTNNB1, IL6, EPAS1, VCAM1, CFTR, MMP1, CCND1, ABCB1, CXCR3, PGF, XDH, CHRM3, CASP3, NOS2, EGFR, SETD2, BRAF, MIF, SELP, F2, PTPN11, MMP12, ESR1, HSPA1A, CCR4, MMP8, MAPK14, GBA1, KCNN4, MMP7, PIK3CG, SIRT1, KNG1, PLG, HSPA5, KIT, RARB, IL2, TLR9, PDGFRA, HRAS, NR3C1, TNF, STAT1, FHIT, EDNRB, STAT6, HDAC2, ADCY10, PLAT, NOS3, VEGFA, PPARA, PIK3CA, MAPK1, TNFRSF1A, PRKACA, SGK1, TNNT2, CASP8, ALOX5, ABCC1, EZR, FGF2, EPHX1, NR3C2, NFE2L2, PRKG1, SHH, ATP12A, ADA, MB, CCR3, REN, PTPN22, PARP1, MET, ELANE, GUSB, NOX4, FLT4, TP53, CYP2C9, ADORA2B, NOS1, F3, PTGS1, TRPC6, EDNRA, APEX1, LGALS3, GAPDH, GC, MTOR, MAPK8, SELE, PDE4A, VCP, BMPR1A, JAK2, ARG1, MDM2, MAP2K1, PLAU, CXCR2, CCR5, ATM, ERBB2, CHUK, SERPINE1, ICAM1, PTGS2, HIF1A, BMP1, CD274, ACE, RAF1, CXCL8, CMA1, STAT3, TNNI3, PTPRC, GSR, AGTR1, TGFBR1, FLT1, HSP90AA1, TEK, DDR1, IGFBP3, F10, ADRB2, BCL2, ALK, KDR, FGFR1, MMP14, PRKCA, RBP4, PRSS1, VDR, CYP2D6, PDE5A, KCNK3, MMP9, NLRP3, HSPA8, PDGFRB, AKT1, P2RX7, TERT, CTSG, TGM2, CXCR1, MAPK3, PTK2, SRC, ENPP2
Column: 41598_2022_16711_MOESM3_ESM.xlsx-172_common_targets-Node
Caption: components and repeated targets, we obtained 138 components acting on 942 targets (Supplementary Table **S2**)  Supplementary Table S2

Genes (57): CCND1, F2, KIT, MAP2K1, HIF1A, PPARG, VCAM1, MAPK14, AKT1, SRC, JAK2, NOS1, PDGFRB, MMP1, TP53, STAT1, SERPINE1, SELE, ICAM1, FLT1, F3, MMP2, NOS3, MTOR, PTK2, HRAS, MAPK8, GAPDH, MMP3, BMP4, MMP9, F2R, CXCL8, ESR1, PIK3CA, VEGFA, PLAU, MAPK1, IL6, KNG1, TNF, AGTR1, FGF2, MAPK3, ERBB2, IL2, KDR, MMP14, STAT3, PTPN11, PTGS2, HSP90AA1, CASP3, NRAS, CTNNB1, MDM2, EGFR
Column: 41598_2022_16711_MOESM3_ESM.xlsx-Component-target-pathway-Unnamed_1; 41598_2022_16711_MOESM3_ESM.xlsx-Component-target-pathway-target-component
Caption: components and repeated targets, we obtained 138 components acting on 942 targets (Supplementary Table **S2**)  Supplementary Table S2

Genes (8): PTGS2, MMP2, MMP9, SRC, MAPK3, AKT1, EGFR, ESR1
Column: 41598_2022_Article_16711.nxml--Gene
Caption: results were analyzed. The basic information about ligands and proteins is shown in Table **3**  The basic information of ligand and proteinEGFRESR1AKT1PTGS2SRC

Genes (7): PTK2, KDR, MDM2, MAPK1, MAPK14, MMP3, PIK3CA
Column: 41598_2022_Article_16711.nxml--Gene_1
Caption: results were analyzed. The basic information about ligands and proteins is shown in Table **3**  The basic information of ligand and proteinEGFRESR1AKT1PTGS2SRC

Genes (5): ESR1, PTGS2, EGFR, SRC, AKT1
Column: 41598_2022_Article_16711.nxml--Targets
Caption: results were analyzed. The basic information about ligands and proteins is shown in Table **3**  The basic information of ligand and proteinEGFRESR1AKT1PTGS2SRC

Paper: PMC9304367
